Paper: PMC10226212
Source: Rummagene, which extracts columns of genes from supplementary tables. Genes are given as human symbols even where the study used another organism, and not in the table's order.

Column: 13018_2023_3843_MOESM1_ESM.docx-1-Gene
Caption: Blood samples from **1**  Additional file 1: Table S1. Sequences of primers used in the present study. Table S2. Hub genes identified by WGCNA. Table S3. Screening for potential anti-PSA natural active ingredients by CMap. Fig. S1. Identification of core targets. 11 algorithms in CytoHubba were used to identify core targets
Genes (27): ACTR6, CIAO2A, CKLF, CLEC2B, COX16, CSTA, DPM1, GEMIN2, GNL3, HAT1, HAUS1, HNMT, MRPL13, MRPL47, MRPS18C, PDCD10, POLR2K, PSMC6, RPL23, RPL9, RSL24D1, RWDD1, TAF9, TMEM126B, TRIAP1, TRMT11, ZFAND1
